Source: Rummagene, which extracts columns of genes from supplementary tables. Genes are given as human symbols even where the study used another organism, and not in the table's order.

Genes (6): CD163 FOXP3 MSR1 MRC1 CD274 CD8A
Column: fvets-12-1674694.nxml-Table_1-Immune_cells_and_immune_checkpoints

Paper: PMC12604360
